Paper: PMC13778195
Source: Rummagene, which extracts columns of genes from supplementary tables. Genes are given as human symbols even where the study used another organism, and not in the table's order.

Column: 42003_2026_11336_MOESM2_ESM.pdf-0-Antibody
Genes (9): BCL2 GAPDH LHX8 NOBOX PTEN PTK2 RAD51 SDHB WNT4
